Paper: PMC6458173
Gene lists read by software from the paper's tables and supplementary files (Rummagene). Names were converted to human gene symbols, whatever the organism studied; row order is not kept.

Column: 41537_2019_Article_75.nxml--Gene_symbol
Caption: after 3 months of drug treatment (padj value < 0.01) (Supplementary Table S4; Table **5**)  Most significant differential expression genes between weight and no weight gain groups after medicationHBG1MTRNR2L2PRAMEMMP8CPA5ETV7ANKRD22
Genes (6): ANKRD22, CPA5, ETV7, HBG1, MMP8, PRAME
